Paper: PMC12304309
Source: Rummagene, which extracts columns of genes from supplementary tables. Genes are given as human symbols even where the study used another organism, and not in the table's order.

Column: 41467_2025_62260_MOESM4_ESM.xlsx-Figure_5c-Unnamed_0
Genes (5): CD163, CD4, CD68, CD86, CD8A
